Paper: PMC3408577 (part 1 of 10)
Gene lists read by software from the paper's tables and supplementary files (Rummagene). Names were converted to human gene symbols, whatever the organism studied; row order is not kept.

Column: NIHMS382267-supplement-3.xlsx-Upregulated-Gene_Symbol
Caption: fold change in 5/17 (29%) of the tumors with erlotinib acquired resistance (Figure 1b, **Supplementary Table 2**)
Genes (157): SPTBN1 HMGA2 DCLK1 GATM FLNC DUOX2 ATG9B GRAMD1B DKK3 PRAP1 GFPT2 MUC20 TMT1A GABRP CPVL PLAU SLC7A2 LEPR TFR2 KCNJ13 CST6 PXDN CFAP53 BNC2 ODC1 CAV2 BEX2 SLC39A4 PLAC8 ADH1C CALB2 GAL CNTNAP2 TNFRSF19 MEPCE TM4SF5 MTARC2 ASNS PROM1 HMGA1 MASP1 CCDC69 DBF4 HSPBAP1 VWA5A NT5E SDHAF3 DDO RUNDC3B ZNF114 GRAMD2A KCNQ4 ARHGEF26 CHN2 JCAD NLRP1 PSPH ABCB1 ZNF277 ALDH1A3 ABI3BP LRRN4 VXN B3GALNT1 UPK1B SLC2A10 TMEM168 DDC GAS6 PCOLCE2 CAV1 DCBLD2 CLGN PEG10 APCS HIP1 PDAP1 FAM81B TGFBR3 GPR137B HPSE NKAIN4 BEND6 MAP2 PCOLCE FAM216A TRIM63 NATD1 PIGR C1orf115 BCO1 PON1 RCAN1 C7orf57 IFRD1 ZNF273 EGF NFE2L3 PLXNC1 BPGM SCUBE3 KLK5 ROR1 ACSS1 SELENOP IMMP2L C6orf52 AXL PLA2G12B PDGFD SPOCK1 MMD RAB3B CDCA7L ELMOD1 ADGRF5 IYD MCM7 FAR2 COL6A1 CAPZA2 LRRC37A3 PPBP MAGEA6 LIX1L MXRA8 OXTR ZDHHC23 TOX2 CYP2B6 EREG MDFIC NRP2 CALCR CENPN MAGEA3 MYLK NOS3 CFAP43 SORBS2 RETREG1 ST7 ITGAM MPP1 CFAP126 MYBL1 SFTPB FOXP2 G0S2 TMEM139 TACC1 GLCCI1 PDK4 FOSL1 CSF2 DPYSL3 CLIC5

Column: NIHMS382267-supplement-3.xlsx-Upregulated-Gene_Symbol_1
Caption: fold change in 5/17 (29%) of the tumors with erlotinib acquired resistance (Figure 1b, **Supplementary Table 2**)
Genes (543): MEF2C AQP3 CGNL1 ATP13A4 FGF9 ODAD1 NDRG4 F5 BTG2 PCDHB2 OSR2 GPC4 UGT2B15 STK38 AVIL PLEKHH2 PKD2 HOOK3 MEX3A BCL7A MBTD1 RPAIN VASH2 TEAD2 LCA5 BCAS1 BPTF CIMAP3 HMGCS2 SVBP CDH11 C2orf72 RCAN2 PPIL6 CHD6 NUCKS1 DIO1 MAB21L4 ANK3 DDX17 ZDHHC11 ZNF345 EYA1 PLXNA2 LRIG3 ODAD4 IBSP RMDN2 IRX5 CAVIN2 MFSD6 DPYSL3 NEDD4L RASEF IGSF9 MCF2L HSD17B11 SMARCE1 CBX6 FAM3C WLS BMF ANKRD36B GULP1 NUMA1 ZFYVE16 PNISR AK3 PLEKHS1 PABPC1L NPTX1 B4GALNT3 MUC16 CLK4 MPP7 NTN1 MAP2 ZC3H7B VSTM2L TMT1A FBXL3 LPXN C16orf89 PRKACB PDK4 RNASE1 SLC4A4 ALDH1A3 PGM2L1 FOLR1 MBNL1 LMO3 ARSD RAI14 ARRB1 H2AC6 CERS4 HES6 COL4A4 SPTLC3 THRA XCL1 RGL1 RNF186 NUP88 DLX2 TMEM64 GTF2IRD2 PTCH1 ZNF84 SORBS2 SORL1 NAV2 DNAJB4 CHIA IL6R RPS6KA3 PDGFRL SIRT1 PLA2G10 CADM1 PLXNB1 IQCN RDH5 GLS2 ADGRF1 MVB12B CCDC198 CIRBP ALDOB CDH10 SAMD13 EFEMP1 ANKRD13A NHS TTR MRPS25 C1orf116 CST1 NR2F2 USP13 ADD3 GALM RERE ADH1C ATOSA ALDH1A1 LBH CYTH2 SPINK5 PLA2G1B VSIG1 CEP68 RAB15 FAM81B GLCCI1 COL18A1 LYZ CBR4 ATG9B CYP4X1 CDKN1C GNA14 PTAR1 CHD9 DNAJC22 RASSF5 KIF9 CASZ1 ACSL5 CFAP157 AGPAT3 AGR3 NKX2-1 TXNIP KIDINS220 SLC44A5 CCND3 TTC6 TOGARAM2 MDH1B SESN1 SPATA6L AFDN CPM NEXN TSC22D3 DNMT3A SOX4 MYLIP APOBEC3B CNFN SCN9A PUS10 SRI YPEL1 SLC6A16 ZNF254 POU2AF1 TTC12 DNAJC12 PCM1 GRAMD1C TRIM23 CLIC5 DNMBP N4BP2 FOXP1 ZFP37 TNIK PPBP SLC7A2 MARVELD2 TIA1 SELENBP1 PALMD SYTL2 MSI2 NEB EZR CTSH SH3BGRL2 BAAT ZNF800 KRT4 FRAS1 ST6GAL1 SLC35E2B KCNJ13 ALDH3B1 MMP24 PKHD1 ZBTB20 DNAAF1 TMEM63C ZNF396 HMGB3 FLCN AK9 SCUBE3 NATD1 ATP8A1 FMO5 RGCC SIPA1L3 BCAM PHKB TGFBR2 GABRP COL3A1 SYNE1 RASSF2 BCO1 PHACTR3 MAML3 SEC62 ATP8B2 PCSK1N HNRNPU YPEL2 DIPK1B MEGF9 GAB2 C7orf57 HOXB8 MYCL TRAF5 MAGI3 ENPP3 ALCAM FOXA2 MAP3K19 ERVW-1 ZNF91 USP34 N4BP2L1 CAPN3 PTPRG ZNF493 GDPD1 ENTPD3 TXK PIPOX PAWR TP53INP1 CDC42BPA RABGAP1L PLEKHA6 COL28A1 RNF146 PLCE1 ANKRD18A BCL6 POGZ CIT KLHL24 MYO3B ABCC6 SCGB2A1 SATB1 MAP1LC3C IFT81 HOXC6 FOXJ1 ZNF117 MYEF2 EPB41L4A BTBD9 CFAP276 DNAH7 CLDN3 TNFRSF19 ABCA1 ASRGL1 ENTREP1 IGF1R PCMTD2 SLC12A2 CBFA2T2 PSD3 ZNF300 BMPR1B ATP2A3 PCP4 CYP39A1 NINL HHAT SLC38A9 FBRSL1 MUC20 RASGRF2 PPFIBP2 CGN UBL3 IFT38 ADGRF5 SBK1 YPEL3 UNC13B LRRC31 SEMA3A SEMA3E WNK1 IFT80 CRACD ERBB3 DOCK1 HOXC4 MIS18BP1 MERTK CCDC40 PHC1 RAB11FIP1 CST4 IYD TRIM45 FILIP1L SESTD1 NPTXR ST6GALNAC1 FOXN3 PAIP1 GNG2 KIAA1549 ATP8B1 PMM1 MYO6 ARHGAP42 TSPAN12 THAP2 ADAM28 CFAP70 ANKRD28 SLC51A TEAD1 SHANK2 PBX1 ABAT C9orf152 GRB14 TNNC1 AMBP FNIP2 ENPEP ROR1 MDK ARRDC2 SYNRG MAK RPGR SLC27A2 ZNF608 ZKSCAN1 LTBP3 CHPT1 AKAP9 PCMTD1 SCEL TRMT10B SLC16A7 PBXIP1 AQP5 ITGB8 ZFHX3 PRR15L PLAAT3 H2AC8 PLEKHB1 MS4A8 HSD17B6 TLE2 FOXA1 LFNG HNMT SKIL PLAC8 CEACAM5 FRMD5 RASL11A GRAMD1B SERPINF1 STK39 GUCY1A1 GLS LPCAT1 FBXL20 CBLB NFIX SLC44A1 GNG4 SUCNR1 DTX4 TGFB2 UTRN CEACAM6 CFLAR ZBBX COL4A3 ARMC3 CMTM7 SIX1 RBL2 TRA2A ASIC1 TPPP HEXIM2 HOXC10 ARFGEF3 STX19 MEX3B CCNG2 GASK1B SCGB3A2 ATP9A SH3BP5 CACNB3 CCDC146 ABI3BP EPOR RAB3IP SLC60A1 AADAC HOPX RAB11FIP4 SERTAD4 KCNQ5 C5AR1 SLC8A1 CFAP126 GALNT6 ZNF610 GSTA4 OLFML3 SOX2 SNTB1 OLFML2A TACC1 COL21A1 TMEM260 PKDCC SLC2A12 GLIS3 ABLIM1 CYP4B1 RNPC3 ZDHHC21 NCALD LMO4 ACSS1 GPRASP1 CCDC13 EPC2 BMPR2 DHRS3 ABHD2 PEG10 MINDY1 HDAC5 TAF9B DPYSL2 PI4K2B MYB IL37 CYP2B6 EMP2 ARL17B NSMAF TPPP3 ARHGAP24 N4BP2L2 MAP9 PRKAB1 MAGI1 TRIM2 TAPT1 ZNF182 DNALI1 ADCY1 SFTPB CNTRL TLE4 SIX4 PCDH7 DNAI7 STOX1 BRINP3 BDH2 MID1 GRHL3 CDKN1B CRISPLD2 CEP126 FREM1 PCSK5 SELENOP CATSPERG MARCKSL1 DNAH5 RIPOR3 ANKFN1 MECOM VTCN1 HSPG2

Column: NIHMS382267-supplement-3.xlsx-Upregulated-Gene_Symbol_2
Caption: fold change in 5/17 (29%) of the tumors with erlotinib acquired resistance (Figure 1b, **Supplementary Table 2**)
Genes (341): TAF6 HSPA4L CEP55 P2RX5 LEPR BEND6 MATR3 MYBL1 ARMCX4 MRPS15 EVI2A PPP1R14A NFE2L3 ANLN NUCKS1 CAVIN3 FMNL1 ASPM COL6A3 KCNQ4 AGPAT4 GFPT2 CDC20 PEAR1 LSMEM1 CTNNAL1 BAG2 NAP1L1 CCDC77 FOXA2 COPS6 FAT4 ZNF140 IGDCC4 IFNE MAOB LDLRAD3 RHNO1 MAGEA6 ARAP3 CCDC13 C1orf162 MDFIC TFR2 TGFBI CD302 ARL14 PCOLCE PABPC1L FMNL3 VXN CDK6 SLC35F2 SFR1 ZNF789 APBB2 RFLNB ARHGDIB BDNF MAGEB2 AURKA TRRAP TMEM168 IL17RB NRIP3 SCARF1 CALB2 ATP2B1 PDLIM4 CEP152 NEXN GAL FLNC LAMA4 MYLK TSC22D1 NDUFAF8 PSPH SPOCK1 WNK1 NABP1 IFRD1 NRG1 SRRT EYA1 PROCR PRG2 COL4A2 PLEKHG4 CNIH3 ADAP1 AXL TNK2 DBF4 DKK1 BHLHE41 HMMR DDC SNRNP48 CTHRC1 CEP83 CALHM6 H2AX ARMCX1 VEGFC JCAD CYP2U1 SGO2 TRNP1 PIF1 CENPF SLIT2 EPB41L2 PRSS23 FOXJ3 PLAC8 CENATAC C18orf54 ZEB1 HMGA2 SMURF2 ME3 TESC F5 NT5E KCNQ5 VIM DUSP2 C6orf52 RINT1 ITGAM TSPAN4 MAGEA1 EEPD1 ZNF239 PUS1 USP43 WDR27 WDR35 EFHC1 ZBTB1 PMP2 TWIST2 HSPA1A ALDH1A3 N4BP2L2 SLC7A2 APOLD1 CBX6 ZNF10 PDE4DIP CCDC88A ASPH ARMC3 CD44 CACNA2D4 RUNDC3B LMCD1 CCDC69 SCG5 TRIM4 EMP1 HJURP DOCK4 DPP9 CAV1 PCOLCE2 CDCA7 RUNX1 CBX5 KIF18B SLC6A13 POLR2J PAK3 EIF2AK4 CHST9 NOP2 ASNS SSPN ZNF277 PDAP1 GLS WNT9A CDKN2C COL4A1 CAPRIN2 NAPEPLD SLC20A1 G0S2 ANKRD29 ICAM2 C12orf60 CAPZA2 GJC1 VPS37A SPARC MGST1 ANKLE2 AURKB NRP2 NT5DC2 KCNJ13 TPM2 RAD52 GLT8D2 DPYSL3 PAQR7 VARS2 ST7 SH3KBP1 MAP4K4 HMGA1 KIF23 THNSL1 ALKBH8 LCK PHLDA1 CAV2 SLCO1B3 BCAT1 PHGDH ABCB1 ROR1 COL6A1 EREG JADE1 SLC12A9 CHST11 IL1R2 CNOT3 CEP57L1 NUP210 GSTO2 NLRP1 MMRN2 ELMOD1 DCBLD2 FGFR4 COTL1 TMEM216 ZNF114 PILRB DNAI4 PFAS FUT8 ANTXR2 SATB2 CCN1 ZFP69B COL6A2 SERPINA1 SH2B3 PRICKLE1 LIX1L EMP3 CNTNAP2 MKI67 NUF2 DYNC2H1 SNCG PPP1R35 CYP2B6 MCOLN3 DUS4L PKHD1 BNC2 TRAPPC14 DNAAF11 GPR39 RDH5 LRWD1 PUS7 HCAR1 LGALS1 ZNF22 UHRF1 ANKRD18A ZNF3 FOSL1 TNNI2 STAC LRRC37A3 MAGEA12 KIRREL1 TOX2 EML6 NRP1 NAV3 THRAP3 MAGEA3 FGF2 SLC22A1 SYNE1 FLRT1 ZCWPW1 TRERF1 TBC1D8 FIGN NCAPG CBLL1 LSM8 CCDC17 MAPKAPK3 TES ORAI2 DCAF17 CHORDC1 DEPDC1 ARHGEF2 SHOC1 CLDN15 GNG2 SERPINI1 MCOLN2 ME1 PEG10 DKK3 ATP8B3 SLC9B2 PTCD1 NECTIN3 PTGS1 PCNX4 TSGA10 FAM216A PLOD3 IL31RA MATN3 RGCC CEP170 FRMD5 LAMB1 KIF20A CAVIN1 DNAJC2 CDCA3 IMMP2L ERP27 RPS21 ANKRD28 GEM

Column: NIHMS382267-supplement-3.xlsx-Upregulated-Gene_Symbol_3
Caption: fold change in 5/17 (29%) of the tumors with erlotinib acquired resistance (Figure 1b, **Supplementary Table 2**)
Genes (227): MYLK ITGB1 GATAD1 SNAP23 RAB3IP CYP2B6 IMMP2L CFAP43 APOBEC3B THAP2 ZNF800 DNALI1 PBX1 CALB2 RAB3B AP1S2 HSPD1 KRT81 MAP2 KLHL24 NEB AP1S1 CEACAM7 AGR3 MBNL2 YPEL3 THSD7A VIM SCIN AKR7A2 CST6 SELENOP CAV2 H2AC8 TMED2 RBP2 AKAP3 ATG9B POLR2J ATP6V0D2 ORC5 F5 CAV1 TRPV2 FLNC FAR2 RHOA CCNG2 ARMC10 ARMC3 SERPINE1 NOS3 SYPL1 EZR STK38 SCUBE3 ICAM2 C6orf58 CBX6 DCBLD2 GLCCI1 H2AC6 ADGRF5 MDFIC MET SLC39A4 CACNA2D4 CIMAP3 NKAIN4 MDK ACTB NME7 SERPINA6 METTL16 IL37 BPGM YPEL1 ARPC1B HMGA1 GLS NEXN NCF2 MASP1 VXN KLK5 DNAH12 KCNT2 ABI3BP MPP1 NIPSNAP1 FMO5 ARMCX1 GNG4 FOXJ1 TES PDAP1 AGT EFHB PKD1L2 MUC20 ERBB3 LYZ KIF3C TRIM63 TIMP2 SLC24A3 HMGA2 SEMA3E PIGR MACROD2 PIK3IP1 CFAP70 OXTR COL6A1 BCO1 FILIP1L ACSS1 CXXC4 JCAD CLIC5 ATP6V1C2 GABRP CFAP53 H4C2 SYNE2 SULT1C2 PLAU GNG2 CLDN3 FAM9B SKAP2 RUNDC3B SPOCK1 GABRR1 ZNF862 DAZAP2 ITGAM FAM81B CYP4B1 TACC1 MAOB KCNJ13 PRAP1 ADAM19 ANTXR2 PKHD1 AQP1 ERP27 FRAS1 TCAIM ZNF394 IGFBP1 RCAN3 HSD11B1 GRAMD1C SLC2A11 C7orf57 CTNNA1 IFT22 SFTPB AK9 ALDOB ZKSCAN1 GIMAP2 CAPZA2 COL6A2 TMEM139 CFAP126 SP1 EIF4B HSD17B11 TSGA10 SYT13 VWA5A AXL SUPT16H ZNF114 ME1 RABGAP1L PDK4 DCLK1 SLC44A4 DISC1 SRPX CNTNAP2 PLCE1 PPBP APCS RGS4 ARPC1A G0S2 DPYSL3 TM4SF4 NLRP1 CLU CA12 ORAI2 TXNIP LCK LRRC17 PLAC8 A1CF MAGEB2 TMT1A ALDH1A1 TNFRSF19 GSTK1 ZBTB20 DGAT2 GULP1 BRCC3 TRRAP LRRC66 LEPR MXRA8 CHST11 ZBBX VGLL3 YWHAE GPR137B NBPF10 AQP4 METTL27 HSP90AA1 CCDC69 UGT2B15 C6orf52

Column: NIHMS382267-supplement-3.xlsx-Upregulated-Gene_Symbol_4
Caption: fold change in 5/17 (29%) of the tumors with erlotinib acquired resistance (Figure 1b, **Supplementary Table 2**)
Genes (257): MAGEA3 EREG SLC2A11 IFRD1 AADAC ZNF277 TFDP1 RSRC1 ARMC10 WWTR1 SELENOT ZBED8L EFHB ANXA9 VPS50 FAM216A RUNDC3B METTL27 CALCR BFSP1 HIRA PPP1R14A CALB2 DBF4 FAM9B LGALS1 MYBL1 MDFIC BIRC5 COTL1 NIPSNAP1 LIX1L CHST3 ESYT3 PSPH TINAG CCDC13 MCM7 SELENOP SIGLEC15 NUCKS1 F5 MPP1 GULP1 CEP19 CYP2B6 NEK2 DLD CDV3 HSP90AB1 SLIT2 HMGA1 ABCB1 KLHL24 CCDC88A AQP1 PROCR PMAIP1 MAPKAPK3 LRWD1 H1-2 CCT2 EVI2A RAB3B CHST11 ZKSCAN1 H2BC12L HSP90AA1 KCNJ13 NAA50 ZDHHC23 NRP1 ATXN7L1 C6orf52 DKK1 ACTB DNAJC2 EPB41L2 IL1RAPL1 SDHAF3 RFC2 GABRP CRISPLD2 ARL4C CAPZA2 ORC5 GOLIM4 ODC1 AKR1B1 H2AC17 LAMB1 ARPC1A ESYT2 PLAU TRNP1 NOS3 TRIM59 TRRAP NT5E IGDCC4 FXYD2 JCAD DPYSL3 KRIT1 IL37 MET HMGA2 NCAPG2 TMEM139 LAMTOR4 RRM1 MRPS33 BHLHE41 STIP1 PDK4 ESCO1 PRSS21 C1orf105 SYPL1 CALU SIGMAR1 ALCAM GPR17 NEK6 DCBLD2 GJC1 HIP1 CD33 SPX H2BC9 TES TCAF1 TRPV2 PTGS1 PTPN11 ZNHIT1 TM4SF5 SKAP2 TIMP2 PHF19 CASP2 ZNF22 PCOLCE2 COPS6 HSPD1 MICAL3 SORD POLR2J ARHGDIB MAP2 ORAI2 TMEM158 RPL39L MEPCE PTN NAPEPLD FMNL1 DCLK1 TSGA10 ZNF114 TXNIP LRRC37A3 RIMS3 ICAM2 ERP27 KCNAB1 PRSS23 TMED2 THNSL1 MYLK SLC22A1 COL6A1 HYAL4 IL11 ASPH VGF FBXL13 ALDH3A2 WDR1 CAV1 ZBTB38 ABHD11 MYH15 LEPR NLRP1 FXR1 DUS4L BRI3 PHLDB2 COL6A2 GSTK1 VXN H2AC8 NRP2 CD44 CEP41 DDC IMMP2L LCK AXL SERPINI1 P2RX5 MPHOSPH6 G0S2 NAV3 GAL CAVIN1 ANLN RMND1 H2BC5 GTSE1 GFM1 TAF6 CPED1 PCOLCE OXTR ECT2 AP1S1 BEND6 YWHAE ARPC1B GNG4 PPP1R35 FLNC FOXA2 VGLL3 CPVL H4C2 IFT56 BAG2 EEF1A2 CLU SNCG KPNA4 GATAD1 PDAP1 CCDC85B STRIP2 NFE2L3 MAGEA6 CFAP53 FOSL1 SERP1 PIGX DKK3 ATG9B NEXN PHLDA1 KIF3C ITGB1 CEP70 VCAN CAV2 KIAA1549 AREG VIM CTNNAL1

Column: NIHMS382267-supplement-3.xlsx-Upregulated-Gene_Symbol_5
Caption: fold change in 5/17 (29%) of the tumors with erlotinib acquired resistance (Figure 1b, **Supplementary Table 2**)
Genes (352): ST7 MELTF BCAP29 CENPI SHOC1 IQCE PCOLCE2 HPSE PLEKHG4 STMN3 HJURP NBPF1 ZNF578 NT5E NRP1 NAV3 PHLDA1 CLU EVI2A CTH HIPK2 SLC1A4 SLC20A1 NMT2 JCAD FAT4 CPLANE1 PCOLCE DYNLT2B EZH2 DNAAF11 HMMR CHDH FHL1 TNK2 TRNP1 TMEM255A PSPH ARTN SMOC2 RIMS3 LEPR MYBL1 HMGA1 MPP1 DIAPH3 FRMD5 KLRC3 ZEB1 MXRA7 FIGN LIFR THNSL1 AXL HIP1 SYT14 PLOD1 STAC FAM216A NRP2 PDLIM4 KLHL4 OGDHL PDE2A TMEM201 GCNA EMP3 FAM53A IGDCC4 MDFIC TES FKBP10 TNNI2 PKHD1 MAP3K14 CFAP53 PPP1R14A MARCO ZNF273 SERP1 CHM PRICKLE1 CTNNAL1 VXN FAM81A OLFML2A TPPP3 CDCA7L CD44 ABCB1 ORC5 B3GALNT1 ADAMTS6 ASAP3 COL6A2 HYAL4 PJVK PMAIP1 NOS3 CMSS1 MAPKAPK3 CRISPLD1 DOK3 CCN1 ANO1 KIF4A CHST11 SLFN13 COL6A1 ANKRD29 RUNDC3B FBXL13 TRIP13 SNX29 CHST3 CNN3 CLGN ZMIZ2 APOOL ITPRIP GATA2 EDIL3 SLC35G2 STAMBPL1 RABGEF1 ANKRD28 BEX2 LRRIQ3 TFR2 AGK PEAR1 UBE3C PUS7 NEK6 SNRNP48 TAF7L FAM184A ZNF862 ZNF114 SYTL4 NFE2L3 MPO EPB41L2 RHOBTB3 PRSS23 LRRC37A3 PFN2 COTL1 SSU72 ANXA9 NCAPG2 TMEM178A POLR3G MICALL2 STMN1 CXCR3 BAZ1B ZNF92 TFDP1 BNC2 FOSL1 PSTK CDON C1orf162 CASD1 PLAU EVI2B ASAP1 KIAA1549 CDCA8 ODC1 RUNX1 KIF3C RGCC RAB3B PRKRIP1 BFSP1 PSIP1 TOX2 ATXN7L1 IL11 CAV1 DUS4L MCM7 MAPK12 SLCO1B3 ABCF2 GNG4 MAP2 ZNF280A C18orf54 CALB2 PARVB SLC16A6 DPYSL3 ANKIB1 FOXRED2 TIPE1 BLID RASSF2 GAS7 FGF13 MAMLD1 GSTK1 TH SCARF1 SMPX CRISPLD2 MDH1B MYH15 SLC39A4 LMO4 MAOB SPATA9 SSX1 GEM ESYT3 MTURN WDR54 KCNQ4 CEP41 KDM1A NF2 F8 ASNS NEXN DRAP1 VSTM2L TMED4 SLIT2 AKT3 AP1S1 PSRC1 CAV2 MMD LOXL1 BHLHE41 GPR17 PPP1R1C NMNAT1 PKD1L2 FAM171A1 TNPO3 APBB2 PDK4 NCAPG DGAT2 SHISAL1 KCNQ5 TRPV2 FLNC POMZP3 ERCC6L CCDC85B DEPDC1 TSGA10 HP1BP3 ATP6V0E2 NSD2 ALCAM ZMAT1 NLRP1 LGALS1 CAVIN3 PLAC8 GLCCI1 IMMP2L HSPBAP1 SELENOP STYXL1 PRELID3A ACOT4 CDC20 CBX6 LAMTOR4 TENT5B DPP9 DBF4 CCDC69 QTGAL SPDYA ANKRD60 IFRD1 CLIC4 PEG10 ZNF502 ARMC10 ZFP69B N4BP2L2 GPR39 EEF1A2 FAM9B LRRC39 PEX10 LEAP2 DCUN1D4 ITGAM TBC1D4 FMNL1 EEPD1 BEND6 DENND2A PMP2 PABPC4 ARHGEF26 ERP27 SLC29A3 DCBLD2 ESYT2 SIGLEC15 APOBEC3G C6orf52 CCDC190 PTGS1 CA10 LCK PRKAG2 MMRN2 UPF3B KPNA4 G0S2 CYP4B1 AKR1B1 SPACDR TAF9B EPHX4 KCNJ13 ELAVL2 IL1RAPL1 APOBEC3B FIBCD1 NMU HSDL2 PODXL2 CATSPERG PROCR NT5C3B IDS HMGA2 ZDHHC23 NOM1 TMEM248 MYLK TMEM158 TLCD4 CST6 PDAP1 PHGDH MROH1 AKR7A2 ARAP3 STX1A

Column: NIHMS382267-supplement-3.xlsx-Upregulated-Gene_Symbol_6
Caption: fold change in 5/17 (29%) of the tumors with erlotinib acquired resistance (Figure 1b, **Supplementary Table 2**)
Genes (451): BUB1B C12orf75 PPP1R10 TPX2 RHOBTB3 APOBEC3B MRTO4 CAV2 FOSL1 CMTM4 HIP1 PYGB CEP41 HSP90AA1 IMMP2L PIMREG MPP1 G0S2 RDX SCAMP1 SCOC FES PIGX GTF2H2 FAM161A MCM4 MET NDUFA5 CST7 ALYREF TOP2A RIMS3 TES PODXL STRIP2 SFTPB AURKB IFT57 GLRX3 PLAC8 WDR4 CFL2 AP1S3 EYA1 SNCG CALB2 MICAL3 FGD6 G2E3 EIF4B GOLIM4 NEXN ESYT2 KCNQ5 MYLK DRAP1 CDK2 RGCC OLFML3 HMGA2 CCDC88A SORD LRRC41 ATXN7L1 C18orf54 NCAPD2 AKR1B1 ARHGEF26 NOS3 ST7 WNT2 GPR17 SLIT2 PMAIP1 RSL1D1 CCDC85B BNC2 CDCA3 ANLN NLRP1 SLC9D1 CEP55 APPL1 IGDCC4 GCC1 PHLDA1 CENPA ATP6V1A KIAA1549 PRSS23 ODC1 IL11 NUCKS1 AKIRIN1 CEP70 KNL1 HPSE C4orf46 TMEM139 MDFIC EREG STMP1 NUSAP1 SERP1 WDR1 ASAP1 FMNL1 IMPA2 PAICS RRM1 AURKA EZH1 DNAAF11 DEPDC1 CCNE2 XTBD1 UBN2 FXR1 GFM1 IL6R MBNL2 ATAD2 GTSE1 PPIF LGALS1 KIF3C HYAL4 DHX9 SYNCRIP AQP1 ITGAE ATP6V1C1 ACLY RGS22 RAD21 CEP20 NAV3 TNPO3 ZNF800 KCNJ13 LYPLA1 MTAP ZWILCH SAE1 LAPTM5 ECT2 FOXM1 CCDC169 CENPN GJC1 DGAT2 THNSL1 RRAD CASP2 APMAP SYNE1 BLOC1S6 SLC22A1 MND1 GNG4 ARHGDIB TMEM209 EZR TYMS YLPM1 MCM7 SIGLEC15 CHCHD3 SHMT1 COL6A2 GAL CCT2 UBE2C DDC SATB2 PHLDB2 CCDC190 NT5E TANK CBX5 NUP205 TPM4 NAA50 PKIA BUB1 DCBLD2 TMPO CEP170 CNOT4 ABHD11 H2AZ2 GLIPR1 CTNNAL1 DIO2 DPYSL3 LSM4 CIP2A ANKRD29 CALU NFS1 GID4 ERP27 COCH TMEM64 ACTR2 EPB41L2 HIRA GALNT7 CRK STK32A MATR3 ARHGAP29 AP1S2 LSM8 WASL CDC27 NF2 CNTNAP2 EIF5A AXL KCNQ4 PROCR CBX6 SPOCK1 MRPL42 BLID PPP1R14A ACTB CDKN3 STIP1 HSPD1 CENPH C1QBP RAET1E SLCO1B3 PRIM2 C5orf24 VIM CPNE3 MAPKAPK3 MAD2L1 PARVB HMMR ZC3HAV1 SMC4 EVI2A SNAP29 YWHAE GPR137C KIF2C CDV3 OXTR GPR39 CEP152 SELENOP ITGB1 EMP3 BIRC5 STARD8 CENPF MSH6 KIF23 HMGA1 VXN YBX1 CIT DKK1 ORC5 IQCE SLC2A11 PTPN11 GEM ARMCX1 ARF5 CDCA2 GLCCI1 NOLC1 GLUD2 RHOA KIF18A ME3 CCNF RPAP3 NEK2 SLC35B4 CAVIN1 BEND6 TROAP METTL8 VCAN LARS1 TRNP1 ABRAXAS1 FMNL3 CD44 PDAP1 STMN1 KMT2A ARPC4 GSTO2 FLNC NUP58 ING3 SYPL1 HIPK2 MAP3K2 NRP2 VAMP3 TFDP1 NRG1 QKI HOXA1 COL6A1 ARPC1A MKI67 ENO1 EIF4G1 RFC3 SKA1 LIX1L POT1 CABYR SSPN NFE2L3 MEST LCK UBE2G2 TIMP4 MYBL1 HCAR1 ZC3HC1 RBM28 ABHD12 CAV1 MMD PLK1 NBPF10 TRIM59 CHEK1 ELP5 ANAPC5 ALDH3A2 HACD3 FAM3C BAG2 FAM216A KLHDC10 GINS1 USP25 CHST11 ETS1 EPN2 LMO4 WAC ADGRL2 LRRC8C SFR1 ABCB1 CDCA8 MXRA8 CYP2B6 SMC3 SNAP23 TOMM22 SKAP2 JCAD KPNA2 BASP1 NKAIN4 PGAM5 DKK3 ABCC9 SLC43A3 CCBE1 EXOSC2 PSRC1 MKLN1 RBFOX2 PLAU AKIRIN2 RAB3B TRPV2 SLC38A1 UBE2H ANXA9 PHF23 ELMOD1 ZNF114 RANBP1 CAB39 ASPM ADGRE1 HSP90AB1 ARL4C TMED2 FBXO5 GLUD1 YWHAZ NEIL3 HJURP SRSF12 PBK SDR16C5 CCDC18 PSPC1 TSPAN12 POLR3G GCLM CALD1 CAPZA2 AFAP1L2 ATP6V1F GARIN1A LIAS HSPA8 SACK1D ZFP69B SLC24A3 PRPS1 CEP19 NANP PIK3C2A BMAL2 EPRS1 BAX ETV5 ARMC3 LMNB1 TRIM55 PTGS1 HIBADH CCNB1 NEB MTPAP BRCC3 EXOC4 CENPV RBM17 PDE2A IFT56 PHF19 CDC25C CCNA2 SUPT16H RAB35 POLR3K SND1 ASPH WWTR1 FOXA2 CSF2

Column: NIHMS382267-supplement-3.xlsx-Upregulated-Gene_Symbol_7
Caption: fold change in 5/17 (29%) of the tumors with erlotinib acquired resistance (Figure 1b, **Supplementary Table 2**)
Genes (551): NSUN7 DHRS3 BST1 HERPUD2 KLF7 DHX36 PGAP1 SNCG ZBTB44 GABPA DAPK1 PRSS23 CHD7 MTMR12 ARHGAP42 SUN1 TTC39C SPTBN1 SCIN TTLL1 CDV3 RUNX1 PHF14 CDPF1 RNF103 KMT5B RAB33A ST7 GSTM1 PCIF1 PER1 PDLIM4 CEP95 CUL4A SIGLEC15 VIM TSC22D3 NATD1 ZNF286A CHST9 ANKMY1 BBS12 CC2D2A LAMA4 ALDH1A3 PRG2 FXYD2 AGPAT4 HNMT RGCC RBM33 GET4 NNMT YEATS2 CSNK1E ANKRD10 NDUFA7 CPVL RETREG2 SSU72 SPECC1 FAM81B IFRD1 CNNM2 ABCC4 GLIS2 MAD2L2 TFDP1 BNIP2 PCMTD1 DKK3 PMP2 OARD1 MTURN RFX2 DENND3 CCND3 TYW3 AFMID SLC25A12 CYP2B6 SNX8 BEND6 PPFIA1 SMAD3 GOT1L1 EVA1C ASXL1 RTKN SPTLC1 RBMS2 PPOX SSBP1 MARVELD1 GPC4 ARID2 AHNAK ING3 ZNF22 CALHM6 ADCY10 LRP2BP CDC14B CDC42 ARMC8 RABGAP1L LRIG2 CAPZA2 MBD1 SLC25A40 CENATAC MED23 CCBE1 HNRNPD CNTNAP3 GABARAPL1 VARS2 HSPA13 UBE2J1 CENPV CPEB2 MAP3K2 FLII UPF3A AGBL5 TIMP2 HCAR1 EMP1 GPR176 BRI3 ARHGDIB FBXO43 B4GALT1 MFAP3L ARMCX4 EEPD1 FGD6 FKBP1B SAMSN1 PJVK UGGT2 TRIP11 ATL3 BRD7 MTNAP1 DOCK7 KBTBD2 CHST11 CCDC17 PEX39 BCAP29 DOCK4 ZNF114 PDK4 CLXN LIMS3 SSPN ZCCHC14 ZNF628 PTCD1 CLCN7 GULP1 LARP6 RNF10 OLIG1 ANKRD12 ME3 JMY PIAS2 TPCN2 SSH2 PAX6 SDCCAG8 UROD SLC25A37 SH2B3 TCP11L2 SDK2 SMIM19 DNAI7 HEBP1 CBX6 IFT22 PAX7 NAV3 EYA3 RPP30 PPP1R9A ALCAM GPER1 EIF4G3 H2AJ WDR19 GNG2 DRC8 NEK11 UBE2G1 FAM229B BNC2 ZFAND2A STAP2 MAGEA1 CFAP97 USP46 GDE1 CAV1 ELAVL1 N4BP2L1 RARB RHOBTB3 NLN PAXBP1 ITCH CHKA KCNK7 XPA JCAD SCNN1A ARFGEF2 GRB10 MAPK8IP3 APOBEC3B ACOXL ETNK1 IRS2 BDNF LMO4 RALA DCAF1 TRIOBP CACNA2D4 PLEKHG6 DHX57 SOS1 ATPAF2 RPL27A SMURF1 ATXN1 STAG1 RPAIN CYP2U1 CEP152 NMT2 ADAMTS6 TFR2 FGF2 NRP2 KLHL7 PHC3 ABCF2 MYSM1 PLN PON1 TESC GUCA1B HMGA2 SIN3A PSCA BTN2A1 MAGEA3 ANKRD13C QDPR KLHL24 PCDHB15 FAM209B SPG7 MAP3K14 RUBCN STAT4 ZMYM2 TNKS2 ARHGAP29 CD9 PIGT ETV6 COL4A1 CCDC62 SWAP70 CLEC2D CMTM1 HMGA1 TIGD7 CATSPER1 ZNF333 APTX VAMP5 CFAP69 AKAP7 MICALL2 ANKRD18A GAS7 ASCL2 NEK6 CLTA ADAP1 TMEM168 ARMCX1 ERP27 CRTAC1 ACAP2 SLIT2 PATJ SEMA4D AVL9 LSM8 EVC FAM9B FIGN ANKRD23 APOLD1 PEAR1 NMU SHISA2 ZCCHC3 MCOLN3 NEMP1 OVGP1 PSMD9 PDPR PLCL2 FAM3C TNK2 CCNI L1CAM AKT3 LRCH4 FAM149A STK16 EPB41L2 CAV2 SPCS2 KLF4 OSER1 DCAF7 HYAL4 WDFY3 CTRL SERAC1 GSTO2 FAM24B MOCS2 G0S2 HOXA3 ZBTB24 RAP1GAP2 FUT6 KCNJ13 HNF1B VXN TBC1D2B MIEF2 TRDMT1 SLC35B3 NUB1 RTCA GPRC5B DYNLL2 CDK6 USP30 MTHFD2L FARSB KMT2A STAU2 MTPAP TFDP2 ORAI2 RRAD USP36 ATN1 MATR3 LPCAT3 ARHGEF28 CELSR1 RNF217 EZR CD109 CYLD TEX9 COL6A2 MDFIC LOXL4 TBC1D8 FAT4 NEDD4L MGP PKD1L2 STAMBP RDX MLLT10 RFLNB ZC3H6 RNF34 ABHD2 BEST4 NFKBIB CFAP45 CIRBP TROAP DIRAS2 LRRC70 PHC2 PRSS1 AOPEP MBP ABCD3 UBL3 DCBLD2 CBX5 BACC1 EPDR1 TES SNX30 NDFIP2 CHST3 STRC PAPLN POU6F1 FBXW9 JAK3 LAMTOR4 LRRC49 C8orf33 KLHL42 AKAP9 COL6A1 KIF9 DNAAF11 GID4 NEDD9 MYO10 GLS EXOC3 DNAH7 IQCE CHIA TNNI2 HSPBAP1 MAGEA12 CIZ1 ABCB1 FLNC RIPOR3 LIX1L TNFRSF19 SHOC1 EFHC1 MUSTN1 MAP4K4 CCT6B SOSTDC1 CBY1 LRRC17 MFGE8 TRIM59 PRSS3 SP3 AXL CTH GTF2H1 TENT5B RC3H2 NEURL3 NDRG4 CALB2 ZNF226 SPATA33 SAMTOR MCOLN2 STK31 LRRC23 PHTF2 RNF207 TTC32 IGFBP6 CATSPERD CTSD CCR10 ZNF638 ZNF581 FOXM1 ALDH3B1 MAGEA6 ADPRM UBXN10 TCP11L1 CRTAP ANKRD28 H3-3B THRA DSCAML1 TMEM178A N4BP2L2 MGAT4A MNS1 ZNF346 KRAS HIBADH KIZ SDR16C5 ARHGAP24 CNTNAP2 CUL4B RALGAPA2 UBE3B MMRN2 PGBD1 PLEKHA7 GAPVD1 NUAK1 C6orf62 TMEM139 SVBP PPP1R1C FBXO32 HERC3 SLC6A16 SLCO1B3 BMF ATP2A1 SLC9A5 TSPAN12 SPOCK1 CCDC127 SPAG9 KCNQ4 IFT52 PPP4R3B SYNE1 TKFC CRISPLD1 ZNF277 LY6G5B CST6 ELOVL5 LSMEM1 COL4A2 TRIM33 PCOLCE AVPI1 QSER1 EYA1 ANKDD1A HABP4 LY75 ST6GALNAC6 EPB41L4A SLC22A25 CITED2 IL6ST COQ8A FGF1

Column: NIHMS382267-supplement-3.xlsx-Upregulated-Gene_Symbol_8
Caption: fold change in 5/17 (29%) of the tumors with erlotinib acquired resistance (Figure 1b, **Supplementary Table 2**)
Genes (584): RRAD EML5 TNFRSF19 COPS6 FAT4 NAV2 RHBDD2 SWAP70 BIRC3 CLEC2D YPEL5 GATAD1 CNGA1 PRMT3 UBE3B DBF4 CABLES1 CTSK AOX1 IL18 TPR C12orf75 PLD6 SRI VAT1 SYNE1 PI4K2B FARSB ATP5MF G0S2 TNS3 CFAP97 NR2F2 POGK FGF2 SLFN5 PHTF2 GABARAPL1 CEP70 SDR16C5 SPECC1 BBS12 PCM1 ZNF568 NDUFA7 RSBN1L AGFG2 CHST11 ALDH3B1 ELOVL5 TIMP2 DKK3 CATSPERD RPL27A FYB1 SHOC1 HERPUD2 JCAD ARMC3 ORAI2 DMAC2L EEF1AKMT2 VGLL3 ST7 VSIR SLC25A6 PIK3C2A PDPR ZNF655 CELSR1 CNTN1 GTF2H1 C6orf62 CFAP69 SAT2 TMEM106B SPACA9 MAD2L2 ITGAE HBP1 FAM209B MCM7 BCL2L13 TES SPIDR NOS3 ZNF114 ZNF578 PLEKHA6 PDCD2 CPVL DNAJA2 PRELID3A ALS2CL BEST4 SDCCAG8 PERP GIGYF2 GPRC5B CEP57 TH KCNJ13 RRAGC PJVK NUDT2 ABCD3 BMP5 FBXO32 RASSF5 GLCCI1 CCDC62 ZC3H6 TAF8 AOPEP POMZP3 HNMT H2AC8 RAB3B PEG10 PDAP1 HTATIP2 PSCA CD109 RBM33 MPP1 FIGN SNX8 PCIF1 CD44 PNPLA8 BNC2 SLC36A4 TMPRSS15 CEBPD ANKRD13C PER1 DKK1 ANKRD12 C2CD2L NUP160 C1orf54 CAV1 ZNF783 RNF207 TRIOBP EEIG1 ABCB1 ZCCHC14 KRTAP2-4 THSD7A PARD6B KCNH2 CAMK2D ZNF292 MTURN CPSF4 CUL4B NEDD4L TTC32 USP46 EPHA10 FAR2 COBL PEX39 SRGAP2C IQCE CNNM2 LAMTOR4 HOXA1 DUS4L GUCA1B USP43 BCAP29 ZNF394 PCMTD1 HMGA1 IDS OPA1 TFR2 AQP3 PCSK5 CCDC82 IDNK MYO10 CLCN7 ZFAND2A KMT2A DGKE FAM24B MBD1 RAB40B FLNC ZMYM2 FOXJ1 CDKN1C PHC3 DLD RTCA UPK3B DNAI4 AHNAK TLN1 CAMTA1 FDXACB1 NSMCE4A AKAP7 ZSCAN25 MMRN2 RHOU BNIP2 BEND6 RABGAP1L LSM8 PLEKHA7 ZBED8L STK16 IFRD1 PKD1L2 EPC1 CBX5 NAP1L1 REPS2 PMPCB SMURF1 PON1 BRI3 BAG1 SCIN QDPR SNX30 EYA1 UROD TRIM37 TBL2 PPP4R3B PEX1 LRRC39 COG5 TPCN2 THAP5 PITPNM2 PPIL6 TTC21B SSBP1 RAB11FIP4 DNAJC30 CCDC80 AGTRAP LMO4 RNF103 ANKMY1 PCGF5 NATD1 ZNF654 ARPC1A MTPAP RBM48 CHN2 PARVA TMEM183A TCP11L2 PCDH7 APIP DAZAP2 FAM9B NSUN7 MSLN EPB41L4A KLHL24 VARS2 GATA2 ZSCAN21 DNAJC2 SAMTOR ALCAM GID4 PGAP1 FNIP1 TSC22D3 TMEM178A ELAC1 RAB2A ATG9B BCL7B STRIP2 CFAP126 SPG7 GLIS2 ARMC8 DDC TMEM209 YPEL3 CACNA2D4 MAGEB2 TROAP SPATA33 KLHL9 HERC3 TCP11L1 FIS1 CALB2 ARHGEF28 EIF3F ABCF2 SPACDR CHST3 HCAR1 ETNK1 ARMH3 SEMA4D TSC22D4 MICALL2 ZNF3 ARHGAP29 LAMB1 MAGEC2 CDV3 KMT5B SPTLC1 OSER1 SVIP TMEM168 MAPK8IP3 IFT22 H3-3B EPHX4 SLC6A13 KLC3 AGBL5 TMEM255A AKAP9 EEF1A1 LARP6 STARD13 PIK3CA PRRG1 CRTAP KBTBD3 BMF PRSS23 ALDH1A3 SERPINE1 CCDC17 CPEB2 EMP1 DOCK7 ADPRM SGCE KBTBD2 ERMAP CTRL APOBEC3B NRP2 CLEC11A GPR176 ARHGDIB EIF3L LSMEM1 RPGR LAMA4 EIF2AK4 CTNNAL1 PTCD1 MTG2 ZNF197 EPB41L2 ANKRD28 TFDP1 LEMD1 CEP95 CREBRF CDC14B SPCS2 SIN3A PLAC8 ZNF789 PIK3IP1 ZNF638 AMOTL2 ZNF510 C3orf38 MGP PLIN5 ARAP2 ZBTB24 NUB1 MIB1 RINT1 EPC2 CAV2 GAL RGS14 SLC29A3 COTL1 CTSD PPP1R35 SIRT3 GDE1 ESYT2 NEB GPR146 UBL3 PRKAG2 NDST1 PATJ CC2D2A RGCC CHD2 GNB2 TRIM4 TRIM6 SELENOP TLCD4 MOSPD3 CAVIN3 CARD8 PRELID3B TGFBR3 MIEF2 TTC39C MPRIP PPP1R1C IL13RA2 SUN1 MFAP3L QSER1 PMAIP1 CCDC183 DRAM1 BROX TBC1D15 LRP2BP GLS AP1S1 TRIM59 AVPI1 SVBP NRIP3 COX19 NAV3 SLC25A40 TNNC1 C1orf162 CHMP2B RASGRP3 POLR2J DUSP28 RC3H2 ICA1 ZKSCAN5 SPAG9 ASXL1 DCAF7 SGTB GTPBP10 TTYH1 ATXN1 FGD6 LRRC70 ARPC1B ADAMTS6 MRPL23 CBLL1 ITCH PHLDB2 DPY19L2 F5 MATR3 FAM133A PRR15 CITED2 HECA SLCO1B3 KIZ MAP3K2 SLC35B3 CYLD TRRAP PEAR1 RAB33A KICS2 DCAF4L1 BST1 SPTBN1 CGGBP1 FAM81B CHKA PSMD9 DCAF1 HMCES ZNF277 CRTC3 SERAC1 BUD23 PPFIA1 SH2B3 IFIT2 ITGB1BP1 NLRP1 MDFIC NSUN5 TAX1BP1 STK31 N4BP2L2 PDK4 MUSTN1 ZBTB44 NMU EIF4G3 TAF5L VPS41 UPF3A GULP1 WDR20 ABCA1 ANKRD29 HSPBAP1 BUD31 GET4 CCDC146 USP30 SMCR8 RETREG2 SAP30L HMGA2 ATXN7L1 SEC14L1 FAM3C GAPVD1 ZCCHC7 IMMP2L CAPZA2 OVGP1 TESK2 STAU2 AXL LARP1B CLXN FOXK1 ANKRD10 AGTPBP1 THRA C11orf58 ERP27 FBXO3 SCNN1A CFAP68 H1-2 CIMAP3 TMEM139 LRRC17 RDX GPR158 RB1CC1 KCNQ4 COPG2 DRC1 AKT3 GNG4 CCT6B YEATS2 C7orf57 NXPE3 DSCAML1 COL6A1 ITGB6 SSH2 ZC3HAV1 LRCH4 SMOC2 RNF34 SYPL1 SP3 CLTA PAX6 PMP2 CUL4A BRD7 GSTO2 PTGES RPAIN TRIM73 RPP30 ITIH1

Column: NIHMS382267-supplement-3.xlsx-Upregulated-Gene_Symbol_9
Caption: fold change in 5/17 (29%) of the tumors with erlotinib acquired resistance (Figure 1b, **Supplementary Table 2**)
Genes (291): TIAM2 GTPBP10 HMGA1 PODXL NFE2L3 TRNP1 ELMOD1 AQP1 AP1S2 PTPRR CHST11 CDV3 ANLN CDK6 KCNJ13 POLR3G AFAP1L2 MUC12 GNG4 FKBP1B ZNF286A BNC2 IMMP2L CLXN SERPINE1 MDFIC CAV1 EREG DDC TIMP4 CENPV AXL FBXO15 CD38 PDE2A HMGA2 TGFBR3 STYXL1 GNG2 CEP41 ETV1 CALCR RIMS3 IL1R2 PCOLCE2 NOVA1 ALDH3A2 MYBL1 BHLHE41 CALB2 LGALS1 SSH2 CC2D2A ZKSCAN5 LAPTM5 RARRES2 PKIA ICAM2 CDKN3 EPB41L2 RINT1 HPSE IGFBP1 CHST3 KCNH2 IFRD1 PHACTR3 CAPRIN2 HCAR1 PHLDA1 RASSF2 NDUFAF8 PRKAR2B PRICKLE1 IQCE FGF1 RABGAP1L SPAG5 CAVIN3 MMD GDAP1 F5 AADAC CHST9 PCSK5 RGCC CAV2 HOXA1 CRIP1 ADAMTS6 VASH2 PUS7 ECI2 NEBL LIX1L NAV3 COL6A2 TAF9B NKAIN4 DEPDC1 CLCN4 AURKB VIM TMCC3 RRAD ZNF114 ZNF22 DPYSL3 SDHAF3 GJC1 FOSL1 CYP2U1 PLCG2 PHF14 PURB NRP1 ZNF423 BIRC5 CPVL ZBTB24 ATXN7L1 NLRP1 ITGAM DNAJC2 LAMTOR4 KICS2 CYB5D1 TRIM55 MPP1 SMOC2 QKI SMURF2 PLCXD2 CMTM7 ALDH1A3 ABCB1 OXTR OXCT1 RAD51C DNAAF11 ECT2 NTN1 PRKAG2 VXN TRIM59 SUN1 DLD ESYT2 THRA CST6 APOBEC3B MAP3K14 PPP1R14A MATN3 GABRP OSBPL10 COPS3 TIMP2 ODC1 TOX2 FAR2 FAM216A PIR EMP1 PSPH FAM229B MAGEA4 FAM81A CD33 CD44 C7orf57 MUC15 HMMR ITGAE JCAD MYH15 GFPT2 PRSS23 CTNNAL1 TFDP1 GAL ME1 CAPZA2 BAG2 MYLK FBXL13 PEAR1 AKR1B1 ZEB1 ASNS PDAP1 DKK3 GAS7 ARHGAP11A CACNA2D4 ADPRM LCK SHMT1 TPPP3 ZNF655 FLNC FIBCD1 EMP3 PROCR TMEFF2 AURKA DCLK1 RASGRP3 ZFAND2A MYADM PXYLP1 TFR2 SCGB3A2 PCLO MYL11 PMEPA1 GSTO2 HSPBAP1 MAPKAPK3 SCGB1A1 NME7 FMNL1 PRSS3 RPL39L KLHL7 UBE3B CBX6 CSF2 CENPN G0S2 SPOCK1 KCNQ4 CDON ETS1 ANKRD29 MELTF CDCA7L BEND6 EPDR1 NT5E SLC25A40 GID4 TMEM139 BEX2 ARHGAP42 TXK ERP27 ORC5 SLFN5 B3GALNT1 PLD6 DCBLD2 STMN3 COL6A1 FBN1 WWTR1 LAMA3 DUS4L EEPD1 NRP2 SLC16A6 CIP2A P2RX5 ARMCX4 IGFBP6 SOWAHA TSPAN2 PMP22 PDLIM4 ARMCX1 CRISPLD2 TPM2 NMU MRPS33 ZNF578 DBF4 SRI C6orf52 B9D1 PHGDH CAVIN1 THBD SH3KBP1 RILPL2 C17orf75 COL3A1 SNX29 TWIST1 TMEM158 SSPN TNFRSF19

Column: NIHMS382267-supplement-3.xlsx-Upregulated-Gene_Symbol_10
Caption: fold change in 5/17 (29%) of the tumors with erlotinib acquired resistance (Figure 1b, **Supplementary Table 2**)
Genes (441): ZNF496 ZMYM2 IRS1 SAMD13 EIF4G3 FGFR2 PSMD9 SHISA2 LRRC17 APOLD1 ARMCX4 AFAP1L2 SSH2 QDPR NAV3 CC2D2A KPNA4 ZNF697 ETNK1 ETV6 IQCE LRRC70 CYP24A1 MIA CRISPLD1 SPAG9 MOSMO ZNF394 THBS1 GPR176 GAS6 ZEB2 RGCC SCIN TFDP1 CACNA2D4 VARS2 PCOLCE S100A3 ZBTB24 FMNL3 MED23 ATXN7L1 DZIP1L LMCD1 FAM9B TENT5B RFLNB NRP2 SPOCK1 SHOC1 NCF2 C4BPB OSBPL1A DNAAF11 PHTF2 NFE2L3 CNN3 HMGA2 TWIST2 HSPBAP1 CCDC17 SDR16C5 EPB41L2 OVGP1 LEFTY1 ZNF114 RECK AVPI1 PLCG2 H2AJ LAMA4 IRS2 TRDMT1 BUD31 SERPINA5 CNIH3 ANKDD1A ZNF300 BEND6 TESC DAPK1 TNS3 HNF4A CHST3 RNF34 ADAMTS6 PDK4 TTC21B ITGAE SERPINA3 IDNK DOCK4 RTKN SDCCAG8 CD33 PPP1R35 ARHGDIB AXL PSD3 RNF217 ZNF286A FAM229B MMRN2 COX19 IL1RAPL1 IGFBP6 RYR1 PPP1R14A BRD7 CLTA HYAL4 UROD GFM1 RHOU NIN CLXN POGK TNFRSF19 SLC6A13 CMTM7 MAP4K4 AOPEP SULF2 SOWAHA NEK11 KLF7 PELI2 AGPAT4 TFR2 SMURF1 CHST11 SUN1 PAPLN BROX HOXA3 ANKRD18A PLOD3 AHNAK TTC32 CCBE1 AGTPBP1 CD44 ETV1 NDST1 COL6A2 CNTNAP2 NAV1 MAOB LAMA3 POLR2J PDZD2 TLR1 KLHL24 BST1 CATSPERD ARMC10 GAS7 TBC1D8 STARD13 CCDC69 TLR6 CD302 FIGN LRCH4 ARMC8 EVC DKK3 NATD1 CPVL PRSS1 ARMCX1 CCDC183 EPB41L4A EML1 CUL4A EMP3 ABCC4 GRB10 BAG1 CALHM3 CCDC80 NEK3 CNTNAP3 NUCKS1 LRRC39 ORAI2 MYO10 TIAM2 TTN SH3KBP1 UBE2G1 TLCD4 ZNF32 VIM PRICKLE1 CTNNAL1 HCAR1 WWTR1 NUAK1 CNGA1 TNFRSF10D AGFG2 RIPOR3 CCN2 TSC22D4 PSMC2 CCDC88A COPS6 ABCD3 CENPV TRPM8 PAX6 GPER1 TSC22D3 CHST9 AKAP7 EEPD1 ARPC1B PHGDH PCIF1 TGFBR3 AVL9 GNG2 OSBPL10 NECTIN3 LUM LAMTOR4 SVBP ARPC1A XPA HABP4 FAM43A MGP CLEC2D KRT7 CDC14B DPYSL3 IFT22 ZNF3 COL4A2 DNAJC2 CALB2 SACS MATR3 ZSCAN25 ECI2 USP46 MLF1 TRIOBP KCNJ13 CELSR1 PTPRR SLCO1B3 CENPN FIS1 SLC9B2 EMP1 SERPINE1 HMGA1 FBXL13 PCSK5 FAR2 STMN1 RAP1GAP2 ACOXL TRHDE HNRNPA1L2 MXRA8 PRSS23 LIFR PMEPA1 ZNF655 THRA PJVK NXPE3 PMP2 EYA1 SMAD3 DHRS3 FGF1 IGFBP1 ALDH3B1 ZEB1 ZFP37 MUC15 FGD6 LNPK SP3 PPOX PSCA TAF6 PTCD1 LCK ENPEP UBASH3B PRKACB CAPRIN2 PEAR1 COTL1 SKP2 MFAP3L EVA1C NKAIN4 RARRES1 RABGAP1L HIBADH ZSCAN21 PMAIP1 MUC12 SPECC1 MDFIC RUNX2 CENPF CAV1 NT5E AP1S1 ZNHIT1 SYT13 PPIL2 ST8SIA1 PCMTD1 DKK1 FSTL3 UNC119B ANO2 ARHGEF28 GTF2H1 TRIM59 N4BP2L2 CAVIN3 HNMT ZCCHC24 SATB2 APBA1 PUS7 RINT1 HECTD2 CPSF4 CRTAP CBX5 UBE3B RUNX1 LMO4 SYPL1 NEDD4L CAV2 CCN1 LGALS1 COL4A1 RPL27A SNX8 TMEM158 MAP3K2 ME3 RBMS2 SRPX PGBD1 RTCA FYB1 HPSE ARHGAP29 ORC5 PRSS3 COL12A1 CD109 ZNF22 TFDP2 ANKRD29 SOSTDC1 H3-3B SRGAP2C KCNQ4 ABCB1 POU6F1 PRSS2 TES MAPK8IP3 BNC2 F5 LAMC2 PRR15 SMOC2 PMPCB LOXL4 EPHX4 TROAP MCM7 STAMBP FHOD3 SPATA33 ATXN1 SLC35B3 ZNF638 ALDH1A3 CARD8 CHN2 NMU LIX1L PLCL1 YIF1B TRRAP TMEM169 COL6A1 SCEL PER1 NEB TMCC3 L3MBTL3 RETREG2 LY75 SLIT2 GLDN GABARAPL1 HSD17B11 UBE2E3 B3GNT7 ADPRM TGFBI NRIP3 ZKSCAN5 G0S2 VPS37A C1QTNF12 RPP30 MICALL2 DCAF7 C6orf62 ZNF365 CEP170 SNX30 RNF207 JCAD ZBTB44 SPTBN1 GPRC5B MEPCE GNG4 APOBEC3B HERC3 PGAP1
